Source: Rummagene, which extracts columns of genes from supplementary tables. Genes are given as human symbols even where the study used another organism, and not in the table's order.

Genes (988): KPNA3, PRKACA, PASK, SMG1, MAPK14, DLG4, POFUT1, CCL25, DLC1, SPAG5, TCF3, APBB1, ATXN10, RCHY1, KCNJ1, SKIL, IL15, PTPN2, SMAD7, RET, TICAM2, RFX1, WNT5A, MAML1, CDK11A, FZD6, GRB10, ABL1, MAP2K1, HDAC1, CASP6, SOS2, PTPRZ1, MUC1, H3-3B, PAX3, FANCM, PRKACB, MTSS1, MYOM2, NONO, NEFH, GPX1, STK17A, NRG1, CDKN2C, MARCKS, HIF1A, VRK1, TSC2, TIAM1, RNF111, MYO1C, DYRK1A, SP2, PPM1A, PPP2R5C, BIRC5, CFTR, TPH2, RYK, DUSP1, FAS, ITGAV, BNIP3, NBN, JAK1, TUBB, EFNA1, GRB7, RASSF1, PRDM16, NTS, CDKN2A, CLOCK, MTMR4, PER2, RAD50, IGF2, FGF5, ITGAX, MAPT, MAPRE3, RSPO3, TTL, RAB5A, MAP3K14, BRCA2, TOPORS, TLN1, SRSF7, SYN1, CAMK2D, NFKB2, MYH9, SMARCC1, MAZ, NEK9, PPP2CA, HOXD3, ADD1, NEB, PLAG1, PRKCQ, FRAT1, PTPRD, NDC80, CAMK2G, WWTR1, NOS1, RYBP, USP6, RPL13A, MDM2, BCL2L12, AXIN2, PLAGL2, AKT2, MME, PALB2, GSK3B, TIE1, THBS2, EPHA5, TYK2, CDC25B, IL1R1, HSP90AA1, FKBP8, PLD1, FANCD2, MAP2K4, SNCAIP, PKMYT1, BECN1, PKNOX1, PIK3CD, AURKA, PSMA5, KRT8, PKN2, TLE2, TUBB2A, CLK1, SP1, GRAP, MAP3K4, IRF1, NOTCH3, EEF2K, ICAM1, RIN1, PAK1, SRC, EFNB1, COL1A1, PPP1R15A, GRN, HDAC7, PIK3R1, ADAM17, SEC16A, RPS6KB2, MUTYH, WNT3A, SEMA3F, PEBP1, MAPK8IP2, MAFB, BAX, STK38, DHH, CASP3, KHSRP, RASGEF1C, STK38L, NOTCH1, TOPBP1, SEMA3C, RACK1, NDRG1, AKT3, NEK7, MEN1, RACGAP1, PDCD4, RBL2, VCP, SGK3, TUBD1, TGFB1, TTK, FZD2, MYBL2, ANGPT1, MAP2K6, HOXB3, KIF3A, MAPK13, COPS5, ITGA2, PDGFRA, TUBA3E, COL2A1, MAPK10, MITF, ADRB1, SMAD6, SRSF3, CUL1, SMURF2, INVS, IGF1, TIRAP, LASP1, TRAF1, RELA, FKBP1A, PPP6C, NOG, PDPK1, PIAS1, PLSCR1, FIP1L1, ERBB4, CRTC1, SKP1, SMAD2, SNW1, KLC2, UBE2I, GFAP, TFG, ROR1, PABPC1, TUBB4A, PTPRB, XBP1, CDC25A, LGR5, CILK1, HIPK2, LDHA, VIM, CDKN1B, PRKDC, UBA1, RUNX2, NFATC2, CCNC, SMAD5, LIPE, NR3C1, KAT2A, SYNCRIP, HOXC6, GNAO1, DVL1, MDC1, CREB1, PTN, LRP5, DDB2, PTPRJ, FZD1, LAT, ARF6, IRS2, RBBP8, BCL2L11, CSF1, HMGB1, ATN1, DCX, PYCARD, TNIP2, TUBB6, SREBF1, ALK, CLK4, PTPN11, RAD9A, ERBB2, TRAF6, SRSF2, RASGEF1A, CCND1, EFNA5, EPHA3, GYS1, TEK, TP73, CRKL, TRIM24, PSMA7, KRAS, TP53RK, SH3RF1, ABL2, MAST2, SHC3, CDK11B, RPS3, AXIN1, FRS2, SIAH1, CD47, IRF5, SIRT2, GPER1, STK4, PIKFYVE, TNFRSF13C, PPP2R5A, ATR, CRK, RANBP3, IGF1R, MAP4, RAF1, BTRC, MYOD1, DACT2, SEC16B, PRKAA2, CDK4, ANGPT4, PER1, CDK9, CARD9, KAT5, TAF1, SMARCE1, PIM2, CLTC, EFNA4, BMP10, RAD51, FNTA, PLK1, CAT, DSN1, GLI3, MELK, TSC1, PRKAB1, FGFR2, RRN3, EIF2AK2, CHEK1, SMAD1, CDK6, SFRP1, ACACA, GFPT1, KLF5, DBF4, DPYSL3, VAV1, BRCA1, TJP2, RB1, PRKACG, PIK3AP1, AIMP1, NCOA3, PRKCD, PRKG2, C1D, CDK20, TNIK, CCND3, TUBB3, PAPOLA, ATF1, NCOR2, PTPN22, FLT1, NOTCH4, HDAC9, EIF2AK3, PLEKHG6, HOXD9, EFNA2, BCL2, MCM3, WRN, ROBO1, TUBA1C, FGFR1, CDC7, PICK1, MAP3K7, TUBB4B, NCK1, NSUN2, SUPT5H, PPP5C, TAB2, DUSP19, PPP3CA, MAP3K20, SLC12A6, PTPN6, FOS, CALD1, PRSS21, EZH2, RAB4A, FOXO3, BTK, SFN, MOB1B, PLRG1, PAK3, WSB1, PKM, PHLPP1, WT1, TRIM33, F3, TNKS, GDF6, MYC, CCNE1, HSF1, NUAK1, ACTN4, PPM1J, FOXH1, ZFYVE9, CDC25C, RECQL4, ZYX, TAOK2, GNAI2, FGF4, CSF3R, GJB2, GOPC, SHC1, YTHDC1, PKN1, NRAS, POU2F1, TUBA1A, FGR, MSR1, PGM1, UHRF1, IRF8, STAT4, TRAF2, YY1, CAMK2B, DUSP7, SGK1, RPS6KA5, CD247, PLK2, CTNND1, LMNA, UBR1, ISCU, BORA, IRAK1, GLI2, SFPQ, TNFRSF1A, TAB3, FGF6, RABGEF1, PRMT1, PRKCH, PFKFB2, PIAS4, MAP2K7, RUNX1, FYN, DVL3, RPS6KA4, NCOA4, LCK, PPP1CC, EEF2, APP, STX1A, TLR4, PBX1, CDON, RASSF6, USP9X, RRAGC, INSR, RAD1, MAP2K2, SNIP1, DDX5, NR4A1, RXRB, ERBB3, IRS1, HOXA1, EIF4EBP1, CBL, CDK2, SMAD9, NEK2, CEACAM1, PRKAG1, WASF1, PLEC, IL16, STK24, PIK3CG, FNTB, MYH10, PCYT1A, RHOA, PTK2, IL15RA, KPNB1, RPS6KA3, PAWR, EGF, HOXD10, TCF7L2, STAT3, IER3, NXF1, MAF, PGAM1, MAFA, EGFR, DES, RPL5, INCENP, MST1, EPHA2, INS, THRAP3, TWIST1, GRB2, HSPA9, CKAP2, FN1, MAPK3, BCL3, EID2, EIF2S1, DVL2, ARHGEF18, PTPRS, TGFBR2, EIF3I, ADCY1, SPTBN1, RPS6, AREG, HOXD11, PIK3CB, KAT2B, TAOK3, CTDNEP1, LRIG1, CDKN2AIP, CSNK1G2, PIK3CA, H2AX, DLK2, SET, MOB1A, LATS1, MAPK9, PPP1R12A, UGT2B7, NCOA2, HDAC4, YWHAZ, FBXO11, PRDX1, NPM1, H2BC3, HNF1B, EIF3F, TRPV6, IKBKB, ABRAXAS1, DTX1, ARRB1, ITGB1, CSNK1A1, MAPK1, EEF1A1, ESR1, PPP2R2A, ASIC1, BCL2L2, KPNA6, PAK2, TRAF3, ULK1, UBR2, SKP2, PDGFRB, BHLHE41, XPO1, WNT4, JUND, WNK1, RASGEF1B, TFAP4, YWHAB, PTPRF, TNFSF4, FGF1, MCM4, MAP3K1, BMPR2, CAMK2A, PRKCG, PRKAA1, LYN, ITGB5, IKBKG, FGFR4, IRF3, NTRK1, XPC, PDGFB, MAP4K1, KDR, NSF, JAK2, SAV1, MLXIPL, HRH1, MAPK8, SIRT1, NR1D1, MAPKAPK5, NUP214, FGF10, OXSR1, PSEN1, PTPN12, BAD, HNRNPK, GSK3A, MN1, LINGO1, SMARCAD1, DNM2, RSPO2, GHR, RPTOR, AMER1, HNRNPU, CBX3, SMURF1, HDAC5, GPC4, PTPN1, CAMK4, PPARG, TGFB3, RBM38, CTBP1, MAP4K4, SERPINC1, TOP1, PPARGC1A, HOOK3, H1-5, FZD3, WNT1, TUBA4A, CEBPB, NFX1, CRY1, PDK1, MAP1B, CARD11, TRADD, RPS19, HDAC2, IRS4, COL18A1, DUSP26, NUMA1, ROR2, PTPRH, PRKN, BCAR1, WDR83, CTLA4, HOXB1, LCP2, ACTN1, PRKCA, GNAT1, DIAPH2, NOS3, TAOK1, CCND2, MAP9, EIF2B5, PARN, PCSK7, SNX9, E2F1, ARHGEF25, PAK4, CNKSR1, EFNA3, PSTPIP1, MYLK, CAMKK1, DAXX, PLCG1, NUMB, NFATC3, CDK8, DUSP10, BCL2L1, SPTLC1, BMX, STK11, SH2B2, LATS2, PTPN13, ANGPTL1, IHH, KARS1, VEGFC, NDRG2, PIK3R3, PARD6A, TBC1D1, PIK3C2A, SPP1, FOXO4, DYNLRB1, HNRNPC, NRP1, ILK, TRIM28, NLK, GNAI3, HNRNPA1, PTPN9, CDC5L, ITGB4, TNF, RPS6KB1, CIITA, DCLRE1C, LEF1, ANXA2, AIRE, EIF2B1, SKI, KPNA2, SPEN, PIK3R2, GBF1, HNRNPL, NTRK2, WWOX, CRMP1, FBXO4, NRP2, SNAI1, ELK1, RND1, PTEN, PRKCZ, HDAC6, RPS6KA1, PML, TXK, TGFBR1, ABI1, CSNK2A1, RIPK2, ATG16L1, NFE2L1, ZNF692, IL2RG, PIAS3, STK39, RFX5, NEDD4L, RPL11, HNRNPD, NR2C2, RAN, GZMA, RELB, LTK, MYD88, STK3, AR, BMPR1B, EIF2B4, FBXW11, GNA11, JUN, UIMC1, SGK2, HSPB1, PPM1D, HSPG2, WWP1, TAB1, TNS3, KIF2C, TUBA3D, VAV2, PTK2B, MET, GNAQ, PDHA1, MAPK8IP3, CSNK1E, CNBP, RTN4, CDK1, NACA, ARRB2, STMN1, EP300, GMPS, TNFRSF4, YAP1, MEF2D, CDC42, CALM3, SMAD4, TUBG1, LRP1, SEMA3A, PRKD1, CDCA7, SIRT7, MST1R, CD44, NEK6, LRP6, CNKSR2, FGF2, ROCK1, BMPR1A, ERF, STAT6, PLK3, APLP2, RHEB, NCBP1, FZD8, NTSR1, MAPK11, BAK1, MAP2K3, PLCB1, TGFB2, PIM1, BAIAP2, PGR, CTTN, SRGAP3, RNF8, TUBA8, MNX1, STIM1, MARK3, DUSP4, MAP3K5, PRKG1, MAPK8IP1, APC, ATRIP, RPS6KA2, HDAC3, EPHB4, TNFRSF1B, CHMP4C, CCNT1, SMAD3, NGF, ATF2, RAD21, CEBPA, DAPK3, AKT1, PELP1, BARD1, BRAF, NUDC, ACVR1B, EPHB2, DOCK7, TP53BP2, MAPKAPK2, FLI1, KNL1, BMP4, GRK5, VHL, AURKB, ANGPT2, RABEP1, PICALM, CDK5, EIF2B3, EIF2B2, BMAL1, ITCH, LGR4, RXRA, PRKCE, H4C16, KAT6A, CRTC2, PSMA6, CSF2RA, MEF2A, TUBA1B, EIF4ENIF1, PRKCB, PRKCI, DNM1L, CHUK, TP53, FZD5, CCR9, RAPGEF5, MTOR, HNRNPM, FLNA, CSNK1D, ATM, FOXO1, BUB1, MECOM, SOS1, ETS2, GPHN, IGF2R, NINL, GNAS, RRAGD, THBS1, USP7, ERCC6L, NFKBIB, ARHGEF2, H3C12, GATA2, CTNNB1, CDK7, PLCG2, KSR1, NOTCH2, UCHL5, RAC1, DAPK1, MCL1, HMGA1, CASP9, DYRK2, MAP4K5, CHEK2, CDKN1A, POLH, DPYSL2, PTCH2, RBPJ, PFKFB3, BRSK2, EIF2S2, IRAK4, NR2E3, HRAS, MEF2C, SHH, HNF4A, CAMKK2
Column: 41598_2017_10491_MOESM2_ESM.xls-Sheet2-Pancreatic_Cancer_Protein
Caption: for which we gathered data for 1415, 991 and 1047 proteins respectively, see Table **S1**  Table S1

Genes (1040): RB1, H2AX, GJA1, NGF, MAP9, RET, TPT1, RARG, EPHB1, FGF1, NPHS1, SFPQ, DCTN1, POU4F2, SNX9, HNRNPA1, TLK1, PPARG, ADAM15, NPM1, NTF4, LRP6, PDE3B, VAV2, MAP3K1, TYK2, WNT3A, TFCP2, PRKAG3, CDK8, RGS16, KIT, HSF1, RALA, CDKN2A, PTK6, ARHGEF1, GAB2, HRAS, FZD7, RACGAP1, ADIPOR1, MAP4K1, PRMT5, PIK3C3, RXRA, WNT4, NRG1, CDK12, HBEGF, CFL1, TGM2, SIRT7, SF1, FANCM, TOPBP1, MYL9, BUB1, PTPRJ, ESR1, NPR1, THBS2, TRPM7, CRY1, NSD2, EPGN, NFATC1, MAPK6, CDC25B, AKT3, AP2M1, PSMA6, MAP2K4, UIMC1, RAN, PRKCZ, WNT7B, ACTR2, ESR2, FANCE, NCOA2, PTPRF, BHLHE41, CDH1, HCK, FBXO4, MST1R, FOS, CENPU, DUSP26, EGF, BAX, SH2B1, HDAC6, NOXA1, BAIAP2, PIK3R1, NOS3, ARHGEF7, CUL1, PRKCG, PTPN2, CCR8, DDR1, CDK11A, STUB1, NACC1, RLN2, LMTK1, FER, DVL2, SAV1, PRDX1, SNCB, HSP90AA1, COL1A1, BCL2L11, CIITA, PHLPP2, MAP2K6, TSHB, MYB, MAP3K20, RASGRF1, DUSP5, ABL2, SOCS3, VEGFA, NCOR1, YES1, TNNI3, NR1I3, FRS2, MARK2, PEBP1, MTCP1, DLC1, TTK, STAM, CLSPN, RAD17, CETN1, MAPT, NUDC, RAD21, FOXM1, BDKRB2, ATXN10, NCKIPSD, HGF, PALB2, AURKB, GNA13, ABRAXAS1, ABI1, RPS6KB2, BMP7, SULT4A1, CSF1R, STAT4, CDK5R1, POLH, HNRNPM, PRKG2, MYC, TNKS2, GATA1, PAK2, NOTCH4, DOCK7, VDAC1, PPP2R1A, GSTP1, RRN3, SIVA1, PIN1, RPA2, MAST2, PRMT1, PA2G4, EIF4EBP1, RAD51, NCF1, ANGPTL1, RPTOR, DVL1, STAT2, STK11, DAPK1, GRK2, XBP1, TSHR, PDK1, WNT1, NUAK2, PTEN, TYR, TEK, ANAPC2, CUL3, WNT5A, PGR, PRKCA, POU5F1, MIB1, WIF1, STAT5A, SRPK2, BAD, RAG2, VHL, MAGEA11, KAT7, BORA, TLX1, PTK2, PAPOLA, STK3, FANCD2, PRKAA2, HSF2, PLRG1, EIF4EBP2, CASP9, DNAJB1, ERF, KHSRP, AMHR2, PLEKHG6, RABEP1, ULK1, PITX3, CTNNA1, SIGLEC10, ERBB4, GPSM2, SNW1, ZNF622, MINK1, CASP3, FZD10, MAPK8, TBC1D4, KPNB1, MDC1, WDR83, ATF2, FBXW11, PDE4D, FLT1, ACVR1, NCOA1, SMAD2, PTTG1, PDPK1, PSMA7, GNG12, IL16, TARBP2, FIP1L1, SMAD4, ANGPT4, MBD3, ITSN1, PIK3R2, AURKA, ADRB2, FBXO11, STX1A, ACVR2A, MAST3, FBXW7, PPP1CA, CETN2, LDHA, HOXD9, PPP1CB, CEBPE, EIF3I, CDC5L, TTC3, WNT8A, RABGEF1, BIRC5, CSNK2A1, C5AR1, SP3, PML, MYL6B, PRKAA1, KLC1, CHEK2, PRKCB, STMN1, PRKCD, TOPORS, SRSF2, TLE5, DUSP16, LATS2, IBTK, PTPN9, EEF2K, ARHGAP5, FLT4, TOP2A, CNBP, CDC42BPA, ADAM17, SIM2, MAPKAPK5, PRL, PFKFB3, BMPR1A, PCNT, AVPR2, GABARAP, XIAP, TGFBR3, TCF4, INSR, TNK2, RASSF1, GRK5, TNS3, SH3GL1, TP53RK, CDK9, SUPT5H, MAZ, CPAP, NME1, PDGFRB, RARB, HOXD13, MAP2K1, PIK3CG, HNRNPK, EP300, APOBEC3G, PIKFYVE, ARNT, IL21R, H3C12, CSF3R, CETN3, AREG, METTL1, ERBB2, CNKSR2, GHR, NKD1, ZFP36L1, MYLK, TNFRSF1A, VAV1, MKNK2, PTK2B, DDR2, NR2F2, NR2E3, CDKN1C, IFNL1, NFKB2, CDK3, KHDRBS1, CEP55, NBN, TP53BP2, AKT2, SIRT1, CDK7, RTN4, RELA, SLK, SOCS6, NOG, LEPR, CREB5, HSPA2, TWIST1, BMPR1B, CAD, PEA15, MAP1B, LIMK2, SMG1, ETV6, APPL1, RPL13A, MAP3K11, EPN1, EPS15, RPS6KA1, TRRAP, FADD, SF3B1, PPARA, KAT6A, IL31RA, ROR1, MAPK10, FGF2, NRG2, ACTN1, CILK1, CSF1, PPP2R5C, NOS2, GPI, TAF1, RAD1, ANAPC1, NEK7, TNFRSF17, CDK11B, VIPR1, RAG1, KCNH2, TGFBR2, SMAD5, PSENEN, PRKAG1, SOCS1, RPS3, PTN, CLIP1, RNF111, PLK2, XRCC1, ITGB4, EZH2, EREG, LASP1, SREBF1, AAK1, GRB2, TP53, PTPN13, TOB1, CCNH, DYRK2, GRB7, AMBRA1, PTGER3, TBX3, NINL, NCK2, ACTN4, RARA, SMURF1, RECQL4, BRAF, THRB, NIN, EIF2AK2, ZYX, SET, PRKCE, PIK3AP1, TUBA1C, BLVRA, BAZ1B, CNKSR1, ELMO1, PRKD1, TP63, TCL1B, SIX6, SP1, RAD50, HGS, SH3RF1, FOXO3, H3-3B, GATA2, FGF6, OPTN, HOXD12, TAL1, EIF2B4, PRKCI, RUNX2, CSNK1D, FOXC1, BBC3, AGTR1, ACTG1, KDR, REST, CRTC2, FBXO31, KMT2D, SMAD1, TGFA, FZD3, TNFRSF13B, MCM6, BRSK2, ATR, IRS1, BTC, CDCA7, MDM4, LEP, CDK5, IFNL3, CSF2RA, HSPG2, CDKN1B, NRAS, TAOK2, STK17A, CORO1C, CIC, IL22, ELK1, POU4F1, POLR2A, HSPB8, CAMK2A, SKI, PRKG1, ARHGEF18, CD247, GH1, AKT1, CLK2, ISCU, JAK2, PPP2R5B, SIK1, LRP5, AMPH, SOS2, AXIN1, YAP1, BID, MARK1, MELK, FGF18, WNK1, CTTN, LIPH, S1PR1, AXIN2, JUN, DYRK1A, MET, FOXO4, MTA1, PCYT1A, GPER1, SPEN, TBK1, ULK2, UBR5, AKT1S1, RSPO2, ALYREF, ANXA1, RPS6KA4, IFNL2, MXD1, SKP1, PLCG2, SPP1, MDM2, CDC6, FOXO6, BARD1, DFFB, MAP3K7, SIK2, SOS1, ILF3, ENOX2, NEK9, PIK3CA, LAT, VIM, SFRP1, NCOR2, MED1, CHAT, DUSP9, VCP, RPS19, GSK3A, MAP2K7, DAPK3, GPHA2, PIK3CB, VEGFC, MAF1, UBTF, ARRB1, RB1CC1, NR3C1, GSK3B, LCK, USP24, NR4A1, STAT3, PTPRZ1, MBP, PTPN6, MEIS1, SPTLC1, DNMT1, INHA, RPS6, MKNK1, PAK1, FGFR1, PRSS21, GAB1, HNRNPC, PPP2CB, PPM1L, KITLG, SMO, STK4, RSPO3, CDC25A, PRDM16, RBBP8, NEK1, BMP4, ERCC6L, EPHB4, SNCA, JUND, CDK20, MUTYH, MYOD1, IL6ST, MED28, VIP, TNF, NUMB, SIK3, CCNB1, CAMKK2, ILK, MOB1B, CDC25C, TNFSF13, SYK, MYL1, PLCB1, PTPN12, TRIM28, RBPJ, FZD8, BRSK1, SPHK2, YY1, SMAD3, STAT5B, CDK2, NUMA1, SHC2, CEBPG, FUS, GNAI1, COPS6, ERCC4, HIPK2, RAF1, IL2RG, TRIOBP, EPB41, S1PR3, KRAS, SHC3, MAPKAPK2, EDN1, DFFA, MSN, RPS6KB1, SMARCAD1, RAD9A, PTPN14, ANKRD2, NEK2, HOXD10, HNRNPU, PLK1, RHEB, CHUK, EWSR1, CTDNEP1, E2F3, MRE11, VEGFD, DDX5, PIK3CD, GNAQ, IRF9, CDKN2AIP, RPS6KA5, FAF1, PHLPP1, PCNA, MAP2K3, PIM1, CDK1, UBA1, ORAI1, STK39, NOTCH1, NUP50, LRRK2, HSPB1, FAS, IGF1R, CREB1, NR2F1, GTSE1, SH2B2, MCL1, WNT7A, NFATC4, SPHK1, STAP2, CREBBP, MARK3, EGLN2, MPL, UBR2, ACVR2B, AR, ADIPOQ, THRA, ALK, UBE2I, FKBP8, APBB1, KNL1, TTF2, PAK4, DAB2, FGF5, PHB2, BECN1, HRK, GRB10, DVL3, FGFR2, PTPRH, CDC42, PRKACA, MAPK3, SYNCRIP, EEF2, NPPA, LAMTOR3, PPP5C, BMX, FYN, ATM, RAPGEF1, POFUT1, FGF17, STAT6, VASP, IFNGR1, ROCK1, ITGB7, MAPK11, C1D, PTPA, MARK4, SHC1, CAPN2, PIK3C2B, KIZ, MYL12B, PRKACG, STK36, RND1, CBLB, KSR1, E2F1, GNA12, BCL6, ETS1, EDNRA, PPM1A, DAXX, JAK1, TAF15, ELN, CDK14, PINX1, CASP8, ETV5, SS18L1, PPM1D, PPARD, PLA2G4A, EFNB1, ADCYAP1, BLM, AGAP2, DEPTOR, FANCG, PLCE1, JAZF1, MAP3K5, PTPRC, ATRIP, PLK3, IL10RB, TOP1, LATS1, FAM107A, TRIM24, SYN3, PARD3, ARHGEF2, RPS6KA3, BRCA1, IL10, NTRK1, EIF4EBP3, SMURF2, ATG13, PTPRS, CHEK1, IL3RA, CBL, PBK, NFKB1, CCDC6, PPP2CA, ARFGAP1, JAK3, HOXD11, LGR5, BCL2L1, PRKDC, CTNNB1, PPARGC1A, PAK3, THEM4, GRN, NR0B2, MTOR, CEBPB, SGK1, ADD1, LINGO1, PLD2, LRIG1, DUSP1, GATA3, LPAR2, ANGPT2, CCNY, RPS6KA2, PRKAB1, BRCA2, BUB1B, ZAP70, CDKN1A, IL23R, YBX1, PARP1, FKBP4, CEP250, EIF3F, CD28, TTL, INCENP, FGF4, RCOR1, MYBL2, PTPN1, CEBPA, NFE2L2, TERF1, EDNRB, TLE1, MAP2K2, RPL10, ECT2, SLX4, MOB1A, HK1, MAML1, TERT, ACACA, CASP6, NR2F6, CALD1, LMNA, AGO2, CASP7, TSC2, NCOA3, CDC7, SHPRH, BAK1, HTRA2, NMB, ATXN2L, FGR, BCAR1, AMFR, ITGAE, OXSR1, FBLN5, GMPS, TAOK1, SP7, TSC1, RAP1GAP, ABL1, USP7, RXFP1, IKBKE, NR2C2, MUC1, RYK, MAST1, KCNC4, KARS1, LIFR, HIF1A, NMBR, PRLR, FGF10, CALM3, MAPK8IP1, PSMA5, FOXO1, RBL2, NR1H2, TCL1A, BMP10, SH3GL2, MAPK13, SKIL, STAT1, SREBF2, CDK4, PCM1, RAB5A, ITGAV, NEK11, WASL, NUDT3, MAP3K8, EIF4B, PRKCQ, NR1D1, TRIB3, MAPK15, PKIA, NUAK1, TCEA1, VRK1, SLC12A6, ZBTB14, CGA, CSNK1A1, MAPRE3, CBX1, MAPK1, FGF3, TP73, TH, KAT2A, DICER1, SNAPIN, CBLC, ANGPT1, SRC, IGF2, BCL2, BTK, PPP1R12C, MAPK9, DUSP3, CAMK2G, BMPR2, PLD1, TRAF2, NR1I2, GTF2I, NUP98, GNAT2, TAOK3, INS, THRAP3, DUSP6, EGFR, MTCH2, CCL1, DUSP7, IRS4, JDP2, PTPRB, PDCD4, EYA1, ARHGAP32, H1-5, PKN1, AVP, DDB2, CDC73, PTPN22, PLCG1, NONO, IKBKB, HOXA9, WEE1, CD47, AMH, PFKFB2, THPO, LPAR3, MRTFA, GDF6, EZR, RIN1, SPIB, MAP4K3, ERRFI1, ERBB3, RASSF6, PHF20, FBXO5, TUBA1B, IL26, DLX5, PTPN11, IRS2
Column: 41598_2017_10491_MOESM2_ESM.xls-Sheet3-Ovarian_Cancer_Proteins
Caption: for which we gathered data for 1415, 991 and 1047 proteins respectively, see Table **S1**  Table S1

Paper: PMC5583175 (part 3 of 3)
